Paper: PMC13566691
Gene lists read by software from the paper's tables and supplementary files (Rummagene). Names were converted to human gene symbols, whatever the organism studied; row order is not kept.

Column: v1.xml-Table_5-Antibody
Genes (5): DDX4, SOX9, ACTA2, SPN, CYP11A1
